Paper: PMC12757347
Source: Rummagene, which extracts columns of genes from supplementary tables. Genes are given as human symbols even where the study used another organism, and not in the table's order.

Column: fimmu-16-1624957.nxml-Table_1-TLR_class
Genes (8): TLR10 TLR2 TLR4 TLR5 TLR6 TLR7 TLR8 TLR9

Column: fimmu-16-1624957.nxml-Table_2-TLR_member
Genes (8): TLR10 TLR2 TLR3 TLR4 TLR5 TLR7 TLR8 TLR9
